Paper: PMC8924176
Source: Rummagene, which extracts columns of genes from supplementary tables. Genes are given as human symbols even where the study used another organism, and not in the table's order.

Column: 41467_2022_28994_MOESM5_ESM.xlsx-Whole_genome_analysis-Unnamed_1
Caption: association constants from different types of mismatches are averaged (see Methods and Supplementary Data **1**)  Supplementary Data 1
Genes (5): EMX1, FANCF, HBB, RNF2, VEGFA
